Paper: PMC12876548
Gene lists read by software from the paper's tables and supplementary files (Rummagene). Names were converted to human gene symbols, whatever the organism studied; row order is not kept.

Column: 18_2025_6057_MOESM1_ESM.docx-1-Protein_symbol
Genes (21): ABCB4, ACTL6B, ARMH3, BACE1, BAX, CDC37L1, CSRNP1, CYP4V2, DDX3Y, DRC4, FSIP2, HAT1, ITPR3, MCM4, MYLK, MYOF, NDST4, OPA3, RRP1, SEC62, VMP1

Column: 18_2025_6057_MOESM1_ESM.docx-4-Protein_symbol
Genes (59): BSN, DLG2, DLG3, DLG4, DLGAP1, DLGAP2, DLGAP3, DLGAP4, HOMER1, HOMER2, HOMER3, KCNIP1, NLGN2, NLGN3, NRXN1, NRXN2, NRXN3, PCLO, RIMS1, RIMS2, SHANK1, SHANK2, SHANK3, SLC17A6, SLC17A7, SNAP25, SNAP47, STX12, STX16, STX17, STX1A, STX1B, STX4, STX5, STX8, STXBP1, STXBP3, STXBP5, STXBP5L, SV2A, SV2B, SYN1, SYN2, SYN3, SYP, SYPL1, SYT1, SYT11, SYT12, SYT17, SYT2, SYT3, SYT7, VAMP1, VAMP2, VAMP4, VAMP7, VAPA, YKT6
